Source: Rummagene, which extracts columns of genes from supplementary tables. Genes are given as human symbols even where the study used another organism, and not in the table's order.

Genes (10): DES FLNC LAMP2 LMNA MYBPC3 NEBL PLN TNNI3 TNNT2 TTR
Column: MGG3-14-e70323-s001.docx-0-Gene

Paper: PMC13696024
